Gene lists read by software from the paper's tables and supplementary files (Rummagene). Names were converted to human gene symbols, whatever the organism studied; row order is not kept.

Genes (23): WNK1, CDKN2A, BRCA2, BAZ1A, MPZL3, TERT, TP63, AFTPH, CASP8, GATA3, FOXP4, CYP2A6, DCBLD1, XRCC4, VTI1A, CHRNA3, CLPTM1L, HLA-C, DAB2IP, SEMA6D, AK5, MYNN, NRG1
Column: 41416_2022_1736_MOESM1_ESM.docx-0-Gene_s
Caption: relevant risk loci, we began by searching the NHGRI-EBI GWAS Catalog of published GWAS [**1**]  Supplementary Online Content

Paper: PMC9130319
